Source: Rummagene, which extracts columns of genes from supplementary tables. Genes are given as human symbols even where the study used another organism, and not in the table's order.

Genes (1264): AAR2, AASS, ABCB10, ABCB7, ABCD3, ABCF2, ABI1, ABLIM1, ACACA, ACACB, ACAT1, ACIN1, ACOT7, ACOT9, ACSL3, ACTA1, ACTBL2, ACTG1, ACTL6A, ACTN1, ACTN4, ACTR1A, ACTR2, ACTR3, ADAR, ADD1, ADNP, AFDN, AFG3L2, AHNAK, AHSA1, AIF1L, AIFM1, AIMP1, AIMP2, AKAP1, AKAP8, AKAP8L, AKT1, AKT2, ALDH18A1, ALDOA, ALG1, ALG5, ALYREF, ANKHD1, ANKHD1-EIF4EBP3, ANKRD17, ANP32A, AP2A2, AP2M1, AP3B1, AP3D1, AP3M1, AP3S1, ARCN1, ARF1, ARF4, ARF5, ARF6, ARHGEF2, ARID1A, ARID1B, ARID2, ARID3A, ARID3B, ARID5B, ARL1, ARPC1A, ARPC1B, ARPC2, ARPC3, ARPC4, ARPC5, ARPC5L, ASH2L, ASPM, ASS1, ATAD1, ATAD3A, ATF3, ATF7, ATP1A1, ATP1B3, ATP2A2, ATP2B1, ATP5F1A, ATP5F1B, ATP5F1C, ATP5MF-PTCD1, ATP5MG, ATP5PO, ATP6V1H, ATXN10, ATXN2L, AUP1, AURKB, AUTS2, BAG2, BAG3, BAP1, BAZ1A, BAZ1B, BAZ2A, BCL7A, BCLAF1, BCOR, BCORL1, BPTF, BRD4, BRD7, BRIP1, BRIX1, BRMS1L, BUB3, C1QBP, CAD, CALM2, CAMK2D, CAND1, CANX, CAPZA1, CAPZA2, CAPZB, CASZ1, CBX3, CCAR2, CCNT1, CCT2, CCT3, CCT4, CCT5, CCT6A, CCT7, CCT8, CD2AP, CDC23, CDC42BPA, CDC5L, CDC7, CDC73, CDIPT, CDK1, CDK11A, CDK2, CDK9, CDKN2AIP, CEBPG, CEBPZ, CFAP20, CFL1, CFL2, CHAF1B, CHAMP1, CHCHD3, CHD3, CHD4, CHD7, CHD8, CHERP, CHTOP, CIC, CIZ1, CKAP2, CKAP4, CKAP5, CKB, CLPTM1L, CLTC, CNN2, CNOT1, CNOT10, COPA, COPB1, COPG1, COPG2, COQ8A, CORO1B, CORO1C, CORO2B, COXFA4, CPSF1, CPSF2, CPSF3, CPSF6, CPSF7, CPVL, CREB1, CREBBP, CRK, CRKL, CRNKL1, CS, CSE1L, CSK, CSNK2A1, CSNK2A2, CSNK2B, CSTPP1, CTBP1, CTBP2, CTPS1, CTPS2, CTSB, CTTN, CUL1, CUX1, CYFIP1, CYFIP2, DACH1, DARS1, DBN1, DBT, DCAF7, DCLK1, DCP1A, DCTN1, DDB1, DDOST, DDX1, DDX10, DDX17, DDX18, DDX19A, DDX20, DDX21, DDX24, DDX27, DDX39A, DDX39B, DDX3X, DDX42, DDX46, DDX47, DDX5, DDX50, DDX52, DDX54, DDX56, DHCR7, DHRS7B, DHX15, DHX30, DHX37, DHX40, DHX9, DIAPH1, DIDO1, DIMT1, DLAT, DLD, DMAP1, DNAJA1, DNAJA2, DNAJA3, DNAJB1, DNAJB6, DNAJC10, DNAJC11, DNM1L, DNM2, DPF2, DPM1, DPY30, DR1, DROSHA, DSG2, DSP, DVL2, DVL3, DYNC1H1, DYNC1LI1, DYNLL1, DYNLT1, E2F6, E2F7, EBF2, EBNA1BP2, ECH1, ECPAS, EDC4, EEF1A1, EEF1B2, EEF1D, EEF1E1, EEF1G, EEF2, EFHD1, EFHD2, EFTUD2, EHD4, EHMT1, EIF2AK2, EIF2B1, EIF2S1, EIF2S2, EIF2S3, EIF3A, EIF3B, EIF3CL, EIF3D, EIF3E, EIF3F, EIF3G, EIF3I, EIF3L, EIF3M, EIF4A1, EIF4A3, EIF4B, EIF4E2, EIF4G1, EIF6, ELAVL1, ELF2, EMC1, EMD, EMSY, ENO1, EP300, EP400, EPB41L2, EPB41L3, EPC1, EPPK1, EPRS1, ERLIN1, ERLIN2, ESRRA, ESYT2, ETF1, EXOC4, EXOSC10, EYA4, EZR, FAF2, FANCI, FASN, FASTKD4, FAU, FBL, FBRS, FBXO7, FEN1, FHL1, FIP1L1, FLI1, FLII, FLNA, FLNB, FLOT1, FLOT2, FOXC1, FOXK1, FOXK2, FOXP1, FOXP2, FOXP4, FTSJ3, FUS, FYTTD1, G3BP1, GALK1, GAPDH, GAPVD1, GART, GAS2L3, GATAD2A, GATAD2B, GCLM, GCN1, GEMIN4, GIGYF2, GLS, GLUD1, GNAI2, GNAI3, GNAS, GNB1, GNG12, GNL2, GNL3, GPS2, GRWD1, GSE1, GSN, GTF2E2, GTF2F2, GTF2H1, GTF2I, GTF3C1, GTF3C3, GTF3C4, GTF3C5, GTPBP4, H1-10, H1-2, H1-3, H1-4, H2AC7, H2AC8, H2AX, H2BC26, H2BC3, H2BC5, H3-3A, H3C7, H4C11, HACD3, HACL2, HAUS6, HCFC1, HDAC1, HDAC2, HDAC5, HDDC2, HDHD5, HDLBP, HEATR1, HELLS, HELZ, HIP1R, HIRA, HIVEP1, HK1, HLCS, HM13, HMG20A, HMGN2, HNRNPA0, HNRNPA1, HNRNPA2B1, HNRNPA3, HNRNPAB, HNRNPC, HNRNPD, HNRNPDL, HNRNPF, HNRNPH1, HNRNPH2, HNRNPH3, HNRNPK, HNRNPL, HNRNPM, HNRNPR, HNRNPU, HNRNPUL1, HOXA13, HP1BP3, HSD17B10, HSD17B12, HSDL2, HSP90AA1, HSP90AB1, HSP90B1, HSPA1B, HSPA1L, HSPA4, HSPA5, HSPA8, HSPA9, HSPB1, HSPD1, HSPH1, HUWE1, HYOU1, IARS1, IDH3B, IFIT5, IGF2BP1, IGF2BP2, IGF2BP3, ILF2, ILF3, IMMT, INA, ING1, ING3, INTS1, INTS3, IPO11, IPO4, IPO5, IPO7, IPO8, IPO9, IQGAP1, IQGAP3, IRS4, ITPR3, JMJD1C, JUN, JUP, KANK1, KANSL3, KARS1, KAT5, KAT7, KDM1A, KDM2B, KDM3B, KDM6A, KHDRBS1, KHSRP, KIF11, KIF18B, KIF20B, KIF22, KIF23, KIF2A, KIF4A, KIF5B, KIFBP, KMT2A, KPNA1, KPNA2, KPNA5, KPNA6, KPNB1, KRI1, LARP1, LARP4, LARP7, LARS1, LAS1L, LBR, LDHB, LENG8, LGALS8, LIMA1, LIN54, LMF2, LMNA, LMNB1, LMNB2, LONP1, LPGAT1, LRIF1, LRPPRC, LRRC40, LRRC41, LRRC49, LRRC59, LRRFIP2, LRTM3, LRWD1, LSM12, LSM3, LUC7L2, LYN, LYPLA2, LZTS2, MACROH2A1, MAD2L1, MAGED2, MAP1B, MAP2K1, MAP2K2, MAP2K6, MAP4, MAPRE2, MATR3, MBD2, MBD3, MBOAT7, MCCC1, MCCC2, MCM2, MCM3, MCM4, MCM5, MCM6, MCM7, MCU, MDC1, MECOM, MED1, MED20, MED27, MEF2D, MGA, MIDEAS, MKI67, MLF2, MLH1, MMS19, MNX1, MORC4, MRE11, MRPL17, MRPS5, MRTFB, MRTO4, MSH2, MSH3, MSH6, MT-ATP6, MT-CO2, MTA1, MTA2, MTHFD1, MTHFD1L, MTPAP, MTREX, MYBBP1A, MYBL2, MYEF2, MYH10, MYH11, MYH14, MYH9, MYL12B, MYL6, MYL6B, MYO18A, MYO1B, MYO1C, MYO1D, MYO5A, MYO5B, MYO5C, MYO6, NAA10, NACA, NACC1, NAMPT, NAP1L1, NASP, NAT10, NBN, NCAPD3, NCAPG, NCAPH, NCKAP1, NCLN, NCOA2, NCOA3, NCOA6, NCOR1, NCOR2, NDUFA10, NDUFA13, NDUFA5, NDUFA9, NDUFS1, NDUFS8, NEFL, NELFA, NELFB, NELFE, NEMP1, NEXN, NFIA, NFIC, NFRKB, NIPBL, NKRF, NKX2-1, NKX2-4, NKX2-5, NME2, NOC2L, NOC3L, NOL9, NOLC1, NOM1, NONO, NOP2, NOP56, NOP58, NPEPPS, NPM1, NR2C1, NR2C2, NSA2, NSD1, NSUN2, NT5DC2, NUBP2, NUCKS1, NUCLEOLIN, NUDC, NUDT21, NUMA1, NUP107, NUP133, NUP153, NUP160, NUP188, NUP205, NUP214, NUP62, NUP88, NUP93, NUP98, NXF1, OGT, OPA1, ORC2, ORC3, ORC4, ORC5, OSBPL8, P4HA1, PA2G4, PABPC1, PABPC4, PAF1, PAK4, PALM, PAPOLA, PARP1, PAXIP1, PBRM1, PC, PCBP1, PCBP2, PCCA, PCCB, PCGF1, PCGF6, PCID2, PCM1, PCNA, PCNP, PDCD11, PDCD6, PDCD6IP, PDHB, PDK1, PDLIM1, PDS5A, PDS5B, PDXDC1, PELO, PES1, PGAM5, PGM3, PHAX, PHB1, PHB2, PHF14, PHF3, PHF6, PHF8, PHGDH, PI4KA, PIAS1, PITX2, PKM, PKN2, PKP2, PMS1, POGZ, POLD1, POLDIP3, POLE, POLH, POLR2B, POLR2C, POLR2E, POLR2L, POTEI, PPAN-P2RY11, PPHLN1, PPIA, PPIH, PPIL3, PPM1F, PPP1CA, PPP1CB, PPP1R10, PPP1R12A, PPP2R1A, PPP4R3A, PRDX1, PRDX2, PRDX3, PRDX6, PRIM1, PRKAA1, PRKAG1, PRKDC, PROCR, PRORP, PRPF19, PRPF3, PRPF31, PRPF4, PRPF40A, PRPF6, PRPF8, PRPS1, PRR12, PRRC2B, PRRC2C, PSIP1, PSMA2, PSMC1, PSMC2, PSMC4, PSMC5, PSMD1, PSMD11, PSMD12, PSMD13, PSMD14, PSMD2, PSMD3, PSPC1, PTBP1, PUF60, PUM1, PURA, PUS1, QSER1, RAB13, RAB1B, RAB21, RACGAP1, RACK1, RAD21, RAD50, RAD54L2, RAE1, RAF1, RAI1, RALY, RAN, RANBP1, RANBP2, RANBP3, RANGAP1, RAP2C, RARS1, RARS2, RBBP4, RBBP5, RBBP7, RBM10, RBM11, RBM12B, RBM14, RBM15, RBM17, RBM25, RBM27, RBM28, RBM39, RBM7, RBMX, RCC2, RCL1, RCOR1, RCOR3, REXO4, RFC1, RFC2, RFC3, RFC5, RFX1, RFX5, RHEB, RHOT2, RIF1, RING1, RINT1, RNF2, RNPS1, RPA1, RPF2, RPL10, RPL10A, RPL11, RPL12, RPL13, RPL13A, RPL14, RPL15, RPL17, RPL18, RPL18A, RPL19, RPL21, RPL22, RPL23, RPL23A, RPL24, RPL26, RPL27, RPL27A, RPL28, RPL29, RPL3, RPL30, RPL31, RPL32, RPL34, RPL35, RPL35A, RPL36, RPL36A, RPL36AL, RPL37, RPL38, RPL4, RPL5, RPL6, RPL7, RPL7A, RPL7L1, RPL8, RPL9, RPLP0, RPLP2, RPN1, RPN2, RPRD1B, RPRD2, RPS10-NUDT3, RPS11, RPS12, RPS13, RPS14, RPS15, RPS15A, RPS16, RPS18, RPS2, RPS20, RPS23, RPS24, RPS25, RPS26, RPS27, RPS27A, RPS28, RPS29, RPS3, RPS3A, RPS4X, RPS6, RPS6KA3, RPS6KA5, RPS7, RPS8, RPS9, RPSA, RRAS2, RREB1, RRP12, RRS1, RSL1D1, RTCB, RTRAF, RUVBL1, RUVBL2, SAE1, SALL1, SALL2, SAP130, SAP18, SAP30BP, SARNP, SART3, SATB1, SATB2, SBNO1, SCIN, SCML2, SCRIB, SEC16A, SEC22B, SEC61A1, SEC63, SENP3, SERBP1, SERPINH1, SET, SF1, SF3A1, SF3A2, SF3A3, SF3B1, SF3B2, SF3B3, SF3B4, SF3B6, SFPQ, SFXN1, SFXN2, SH3BGRL2, SHMT2, SIN3A, SIN3B, SIX4, SKIC2, SKIC3, SKIC8, SKP1, SLC16A1, SLC25A1, SLC25A10, SLC25A11, SLC25A13, SLC25A3, SLC25A4, SLC25A5, SLC25A6, SLC39A7, SLFN11, SLK, SLU7, SMARCA1, SMARCA2, SMARCA4, SMARCA5, SMARCAD1, SMARCB1, SMARCC1, SMARCC2, SMARCD1, SMARCD2, SMARCE1, SMC1A, SMC2, SMC3, SMC4, SMCHD1, SMN2, SMPD4, SNAP23, SND1, SNRNP200, SNRNP70, SNRPA1, SNRPD2, SNRPD3, SNRPN, SNTB2, SNW1, SNX2, SON, SPDL1, SPEN, SPTAN1, SPTBN1, SPTBN2, SRCAP, SREK1, SRP68, SRPRA, SRRM1, SRRM2, SRSF1, SRSF11, SRSF2, SRSF3, SRSF6, SRSF7, SRSF9, SSB, SSBP2, SSR3, SSR4, SSRP1, STAG2, STAT1, STAU1, STEEP1, STMN1, STRAP, STT3A, SUDS3, SUGP1, SUGP2, SULT1A1, SUN1, SUPT16H, SUPT3H, SUPT5H, SURF4, SYNCRIP, TAF4, TAF5, TAF6, TAF6L, TAF9, TAF9B, TAGLN2, TARDBP, TBC1D15, TCERG1, TCF20, TCF7L2, TCOF1, TCP1, TECR, TELO2, TET1, TEX10, TFAP2A, TFAP4, TFDP1, TFE3, TFEB, TFIP11, THOC1, THOC2, THRAP3, TIMM23B, TIMM50, TJP1, TLE1, TLE3, TLN1, TMED10, TMED5, TMED9, TMEM263, TMEM33, TMOD1, TMOD2, TMOD3, TMPO, TMTC3, TNPO3, TNRC6A, TOMM22, TOMM40, TOP2A, TOP2B, TOX4, TP53, TP73, TPGS1, TPI1, TPM1, TPM3, TPM4, TPR, TPX2, TRA2B, TRAP1, TRIM24, TRIM28, TRIM33, TRIP13, TRIR, TRMT1, TRMT10C, TRMT1L, TRPS1, TRRAP, TSHZ3, TTF2, TTN, TUBA1A, TUBA1C, TUBB, TUBB2A, TUBB2B, TUBB3, TUBB4A, TUBB4B, TUBB6, TUBG1, TUBGCP2, TUBGCP4, TUFM, TWF1, TWF2, U2AF1, U2SURP, UBA2, UBAP2L, UBE2N, UBE3C, UBN2, UBR4, UBR5, UFL1, UNC45A, UQCRC2, UQCRFS1, URB2, USO1, USP11, USP7, USP9X, VARS1, VDAC1, VDAC2, VDAC3, VIM, VIPAS39, VIRMA, VPS33B, VRK1, WAPL, WASF2, WDR1, WDR11, WDR3, WDR36, WDR70, WDR82, WIZ, WNK1, WRNIP1, XAB2, XPO1, XPO5, XPO7, XPOT, XRCC5, XRCC6, XRN2, YARS1, YARS2, YBX1, YBX3, YEATS2, YEATS4, YES1, YLPM1, YTHDC2, YTHDF1, YTHDF2, YWHAE, YWHAZ, YY1, ZBTB10, ZBTB33, ZBTB9, ZC3H11A, ZC3H14, ZCCHC8, ZDBF2, ZEB2, ZHX3, ZKSCAN4, ZMYM2, ZMYM4, ZMYND8, ZNF148, ZNF280C, ZNF281, ZNF318, ZNF326, ZNF362, ZNF384, ZNF451, ZNF512, ZNF512B, ZNF516, ZNF536, ZNF608, ZNF609, ZNF622, ZNF638, ZNF644, ZNF687, ZNF703
Column: PCMR-35-517-s001.xlsx-list-Unnamed_2
Caption: the repertoire of interacting factors using mass spectrometry. The results are shown in Table **S3**  Table S3  Click here for additional data file

Genes (1229): AARS2, ABCA5, ABCB5, ABCC5, ABCD1, ABHD10, ABHD3, ABHD6, ABL2, ACACB, ACADM, ACADSB, ACAP2, ACCSL, ACO2, ACOX1, ACSL1, ACSL3, ACTG1, ACTR8, ACY1, ACYP1, ADAM11, ADAM23, ADCY1, ADGRA3, ADGRG1, ADIPOR1, ADIPOR2, ADSL, AEN, AFF1, AFF3, AFG3L2, AGPS, AHCY, AHCYL1, AHCYL2, AIFM1, AK2, AKAP1, AKAP19, AKIRIN1, ALDH1A1, ALDH1B1, ALDH4A1, ALDH9A1, ALX1, AMDHD2, AMMECR1L, ANAPC1, ANAPC5, ANKRD27, ANKRD28, ANKRD30B, ANKRD39, ANKRD44, ANKRD6, ANKRD9, ANO5, ANXA5, AP1S2, AP1S3, AP3D1, AP3M2, APEH, APOC4, APOLD1, APOO, ARFGAP1, ARFGEF2, ARHGAP42, ARHGEF7, ARID1B, ARIH1, ARIH2, ARL8B, ARPP19, ARRB1, ARSG, ARV1, ASAH1, ASRGL1, ATIC, ATM, ATP10A, ATP11A, ATP1A1, ATP5F1A, ATP5F1B, ATP5F1C, ATP5MC3, ATP5PF, ATP5PO, ATP6V0A1, ATP6V0D2, ATP6V1A, ATP6V1B2, ATP6V1C1, ATP6V1E1, ATP6V1G1, ATP6V1H, ATP7A, ATP7B, ATP8A1, ATPAF1, AVPI1, B3GLCT, B4GALT5, BAAT, BACE2, BAIAP2, BAMBI, BBS4, BBS5, BCAN, BCAS3, BCL2, BCL2A1, BCL2L13, BDH1, BEST1, BFAR, BHLHE41, BIRC7, BLM, BLTP2, BLTP3A, BMPR1B, BMPR2, BNC2, BNIP2, BOLA3, BORCS5, BPHL, BPTF, BRCA1, BRD1, BRIP1, BTBD1, BTG3, BTN2A2, BYSL, C10orf90, C12orf76, C17orf58, C19orf12, C1orf115, C1orf21, C21orf91, C2orf69, C5orf22, C6orf136, CA14, CA8, CAB39L, CABLES1, CACNA1H, CAPN3, CAPN7, CARMIL1, CARNMT1, CAT, CBR4, CBX4, CBX8, CC2D1B, CCDC43, CCDC47, CCDC51, CCDC78, CDC16, CDC25A, CDH7, CDK12, CDK2, CDK4, CDK5R1, CDK5RAP2, CDK8, CDS2, CDYL, CEACAM1, CELF2, CEP15, CERK, CFAP61, CGGBP1, CHAF1B, CHCHD3, CHCHD4, CHCHD6, CHD1, CHD1L, CHKA, CHMP1B, CHMP2B, CHST10, CHST9, CIAO2A, CILK1, CIPC, CIT, CITED1, CLASP2, CLCN3, CLCN5, CLCN7, CLDN12, CLN6, CLPX, CLTC, CNDP2, CNOT9, COG1, COPA, COPS8, COQ3, COQ7, CORO1C, COX11, COX5A, CPA2, CPEB1, CPEB2, CPN1, CPOX, CPT2, CRACD, CREBL2, CROCC, CRTAC1, CRTAP, CRTC3, CRY1, CS, CST2, CTNNB1, CTNS, CTTN, CYCS, CYGB, CYP27A1, CYP4V2, CYP51A1, CYSLTR2, CYTH3, DAAM2, DAB2, DAPK1, DBF4B, DCAF7, DCAF8, DCDC2, DCLK1, DCPH1, DCT, DCTPP1, DDB1, DDI2, DDIT4L, DDT, DDX11, DDX25, DDX42, DEPDC5, DERA, DFFA, DHRS11, DHX33, DIP2B, DIP2C, DIPK1A, DIPK1B, DIPK1C, DIRAS3, DLAT, DLD, DLGAP1, DLL3, DMXL2, DNAI3, DNAJA3, DNAJA4, DNAJC11, DNAJC13, DNMT3A, DOCK7, DOCK9, DONSON, DRC4, DRG1, DSTYK, DTNB, DTNBP1, DTWD2, DUSP10, DUSP22, DUSP3, DUSP9, DVL2, DYNC1I1, DYNC1LI2, DYRK3, DZIP3, E2F3, E2F6, EAF1, EARS2, EDNRB, EEIG1, EEIG2, EFTUD2, EIF2B5, EIF3D, EIF4A3, EIF4EBP3, EIF5A2, ELF1, ELP2, EML4, ENOPH1, ENOSF1, ENPP5, ENTHD1, ENTPD6, ENTREP1, EPB41, EPHA5, EPM2A, EPS15, ESCO1, ESCO2, ETV5, EVC, EYA3, FAH, FAHD1, FAHD2A, FAM124A, FAM149A, FAM161A, FAM167B, FAM174B, FAM180B, FAM234B, FAM53B, FAM81A, FAM91A1, FANCD2, FANCI, FARP1, FARP2, FASN, FASTKD1, FASTKD2, FASTKD5, FBXL4, FBXO7, FBXO9, FGD1, FGD4, FIG4, FIGNL1, FLYWCH1, FMN1, FN3K, FNIP2, FOXRED2, FRMD4B, FRRS1, FSTL5, FXN, FYCO1, G3BP1, G3BP2, GAB2, GABRA5, GABRB3, GALE, GALNT3, GANC, GAPDHS, GAS2L3, GCNT2, GDAP1, GDPD5, GFM1, GGA2, GGCT, GJA3, GK, GLMP, GLOD4, GM2A, GMNN, GMPR, GNA13, GNPDA1, GNPTAB, GOLGA4, GPAT4, GPD1L, GPM6B, GPNMB, GPR137B, GPR143, GPR157, GPR161, GPR180, GPR19, GPR85, GPRC5B, GRAMD4, GREB1, GRK3, GRSF1, GSTO1, GSTP1, GTSE1, GUF1, GYG2, GYPC, GZF1, H2AZ1, HACD3, HACL2, HADH, HADHA, HADHB, HAGHL, HDAC4, HDDC2, HDHD5, HEATR5A, HEATR5B, HEBP1, HELZ, HERC1, HES6, HEXA, HEXIM1, HHAT, HIBCH, HIGD1A, HIP1R, HLTF, HMG20A, HMGXB3, HPDL, HPGD, HPS3, HPS4, HRK, HS1BP3, HSBP1L1, HSDL1, HSF4, HSPA12A, HSPA4, HSPD1, HSPE1, HSPH1, HTN1, HTR2B, HTR3B, ICMT, IDH1, IDH3A, IDI1, IFT81, IGDCC4, IGF1R, IGF2R, IGSF11, IGSF8, IL12RB2, IL17D, IL6R, ILKAP, ILRUN, IMMT, IMPA1, INCENP, INPP4B, INTS3, IP6K1, IP6K3, IPO13, IQGAP1, IREB2, IRF4, ISG20, ITGB1BP1, ITLN2, ITPKB, IVNS1ABP, JARID2, JMJD6, KANK1, KAT2B, KCNAB2, KCNG3, KCNH1, KCNIP3, KCNJ13, KCNN2, KCNQ4, KCNQ5, KCP, KCTD7, KHSRP, KIF1B, KIF23, KIF3C, KIN, KIT, KLF15, KLHL15, KPNA1, KPNA2, KREMEN2, KTI12, L3MBTL4, LACTB2, LAMA1, LARP4, LARS2, LDB3, LDHB, LDLRAD3, LGALS3, LGI3, LHFPL1, LIAS, LIG1, LIG3, LNPK, LNX2, LONP2, LONRF1, LONRF3, LRCH1, LRMDA, LRPPRC, LRRC58, LRRC8B, LSG1, LTAP1, LYST, LZTS1, M6PR, MACIR, MAD2L1BP, MAFF, MAN2A2, MAP2K6, MAP3K11, MAP3K3, MAP4K3, MAP6D1, MAP7D2, MAPK4, MARS2, MAT1A, MBOAT1, MBP, MCC, MCCC1, MCF2, MCM3, MCOLN3, MDC1, MDH1, ME2, MED15, MED9, MESD, MET, METTL1, METTL2A, METTL9, MFAP3L, MGAT5B, MGST3, MICAL1, MINDY3, MIPEP, MITF, MLANA, MLH1, MLPH, MLX, MLXIP, MMP17, MMP8, MOAP1, MOCOS, MOCS1, MORC1, MPPED2, MREG, MRPL35, MRPL44, MRPL46, MRPS25, MRPS28, MRPS30, MRPS5, MRPS7, MRS2, MSI2, MSRB2, MTCH2, MTERF1, MTFMT, MTHFD1, MTIF2, MTMR10, MTMR4, MTOR, MTRR, MTURN, MTX2, MXI1, MYCBP2, MYEF2, MYLIP, MYO10, MYO16, MYO1D, MYO5A, MYO9B, NAB2, NADK, NAGLU, NANOS1, NAP1L4, NAPG, NARS1, NARS2, NAT8, NAT9, NAV2, NCAPG, NDUFA10, NDUFA5, NDUFA6, NDUFA8, NDUFAF4, NDUFB3, NDUFB5, NDUFS1, NDUFS2, NEDD4L, NEDD9, NEFH, NEMP1, NEU1, NEU3, NFYC, NGLY1, NHLRC3, NHSL1, NIN, NIPA2, NIT2, NKIRAS1, NMT1, NOAZFP, NOP56, NPAT, NPC1, NPHP4, NPLOC4, NPM2, NR4A3, NRBF2, NRG3, NRTN, NT5DC1, NT5DC3, NUCLEOLIN, NUDT15, NUDT17, NUDT19, NUFIP2, NUP153, NUP205, NUP50, NUP58, NUP93, OCA2, OLFM1, OMA1, OMG, ONECUT1, ONECUT2, OPA1, OPHN1, OR2C3, OSBPL1A, OSBPL9, OSTM1, OTUD3, OTUD7B, OTX1, OXNAD1, OXSM, P2RX4, P2RX7, PACSIN2, PAEP, PAG1, PAK4, PANK4, PARD6G, PARL, PARN, PARVB, PAX3, PAXIP1, PBRM1, PCCB, PCMT1, PCSK9, PDCD7, PDE3A, PDE3B, PDE8A, PDHA1, PDSS1, PDXDC1, PDZRN3, PEBP1, PECR, PELI2, PEPD, PER3, PEX1, PFKFB2, PFKM, PGBD5, PHACTR1, PHB1, PHF23, PHF7, PHLPP1, PIGH, PIGX, PIK3CB, PIK3CD, PIK3R3, PIK3R4, PIKFYVE, PIP4K2A, PIP4K2B, PIP4K2C, PIP4P2, PIR, PISD, PITPNB, PITRM1, PKD1L1, PKLR, PLA1A, PLA2G6, PLAAT1, PLB1, PLCL1, PLD1, PLEKHA5, PLEKHB2, PLEKHF2, PLEKHG3, PLEKHH1, PLEKHO2, PLSCR1, PLXNA1, PLXNC1, PMEL, PMPCB, PODXL2, POGK, POLB, POLDIP2, POLG, POLQ, POLR1A, POLR1D, POLR3G, POM121, POMGNT1, POU3F1, PPARGC1A, PPARGC1B, PPAT, PPFIA1, PPFIBP2, PPM1H, PPP1R3B, PPP1R3D, PPTC7, PPY, PRCD, PRDM7, PRELID2, PRKCD, PRKD3, PRKG2, PRMT7, PRODH, PROM1, PROS1, PRP4K, PRPSAP1, PRRT4, PRTG, PRUNE2, PSAP, PSCA, PSEN2, PSMA7, PSMB7, PSMD11, PSMD12, PSME3, PSMG1, PSPC1, PTCD1, PTCD3, PTGR3, PTP4A1, PTPN1, PTPRM, PTRH2, PTTG1IP, PUS7, PWP1, PYGL, QDPR, QPCT, QPCTL, QTRT2, RAB11FIP4, RAB17, RAB1A, RAB27A, RAB29, RAB32, RAB38, RAB3A, RAB5B, RAB5C, RAB6B, RAB7A, RAB9A, RABEP1, RAD51, RAD51C, RAI1, RAMAC, RAN, RANBP10, RAP1GAP, RAP2B, RAPGEF1, RASD2, RASEF, RASSF2, RASSF3, RAVER2, RBAK, RBM19, RBM28, RBPMS2, RCBTB1, RCHY1, RDH13, RDH8, RENBP, REPS1, RETREG2, RETREG3, RETSAT, REV3L, RFC3, RFC4, RGS1, RGS12, RGS20, RHOQ, RIMS4, RINT1, RIOX2, RIPK4, RIPOR2, RLBP1, RMND5A, RNF114, RNF14, RNF144A, RNF144B, RNF19A, RNF19B, RNF4, RNF6, RNFT1, RNLS, RNMT, ROBO2, ROPN1, RPP25, RPS6KA5, RPUSD3, RRAGC, RRAGD, RREB1, RRP1B, RSAD1, RTN4IP1, RTN4R, RUFY3, RUNX3, RXYLT1, SACM1L, SAMM50, SAT1, SCARB1, SCD, SCGB1D2, SCML4, SDCBP, SDHAF3, SDHB, SEC14L1, SEMA6A, SERPINB9, SESN1, SESTD1, SETDB2, SETMAR, SF3A1, SFI1, SFMBT1, SFXN4, SGCD, SGK1, SGK3, SGSH, SHANK3, SHTN1, SIRAL2, SIRPA, SIRT5, SKIC8, SLAMF7, SLC11A2, SLC15A4, SLC16A10, SLC16A6, SLC19A2, SLC1A4, SLC24A4, SLC24A5, SLC25A13, SLC25A15, SLC25A16, SLC25A17, SLC25A23, SLC25A25, SLC25A30, SLC25A32, SLC25A33, SLC25A4, SLC25A44, SLC25A5, SLC26A11, SLC31A1, SLC35B4, SLC37A1, SLC38A7, SLC39A11, SLC39A6, SLC43A3, SLC44A1, SLC44A3, SLC45A2, SLC49A4, SLC5A10, SLC67A2, SLC6A17, SLC6A8, SLC7A4, SLC7A6, SLC7A6OS, SLC7A8, SMCR8, SMG5, SMPD2, SMPDL3A, SMS, SNAP23, SNAPC5, SNCA, SNCB, SNRPD3, SNX25, SNX30, SNX4, SNX8, SNX9, SOAT1, SORD, SORT1, SOX13, SOX6, SPACA3, SPAG9, SPART, SPATS1, SPG21, SPIRE1, SPR, SPRING1, SPRYD4, SPSB1, SREBF2, SRPK2, SRRD, SS18L1, ST13, ST3GAL6, ST6GALNAC3, ST7, ST8SIA6, STARD7, STAT5A, STK32A, STK38L, STOM, STOX2, STRADA, STRADB, STX18, STX3, STX7, STXBP1, SUCLG1, SULT1C2, SUPT5H, SUPT6H, SUZ12, SWAP70, SYNE2, SYT14, TACC1, TACO1, TBC1D14, TBC1D16, TBC1D7, TBCD, TBX2, TCF20, TCFL5, TDRD3, TDRD7, TEKTIP1, TESK2, TEX15, TEX2, TFAP2A, TFIP11, TFRC, TGDS, TGFBR3, TGFBRAP1, TIGAR, TIMM50, TIMP2, TLNRD1, TM7SF3, TMCC2, TMEM117, TMEM138, TMEM144, TMEM161B, TMEM170B, TMEM177, TMEM192, TMEM201, TMEM220, TMEM268, TMEM33, TMEM38B, TMEM51, TMEM60, TMEM64, TMEM87A, TMEM94, TMEM97, TMEM98, TMTC1, TNFAIP3, TNFRSF14, TNS1, TOB1, TOMM40L, TOMM7, TP53RK, TPD52, TPPP, TRAF3IP2, TRAF5, TRAK1, TRAK2, TRIM33, TRIM37, TRIM63, TRPM1, TRPM7, TSFM, TSN, TSPAN10, TSPAN14, TTC3, TTC39A, TTF2, TTLL4, TTYH2, TUB, TUBGCP4, TULP4, TYR, TYRO3, TYRP1, UAP1L1, UBA2, UBB, UBE2G2, UBE2O, UBE3A, UBE4B, UBL3, UBP1, UCHL5, UCK1, UCKL1, UGCG, UMPS, UNC45A, UNK, UQCRFS1, URB1, USP12, USP32, USP36, USP48, USP54, USP8, UTP18, VARS2, VAT1, VAV3, VDAC1, VEPH1, VLDLR, VMA12, VMA22, VPS11, VPS18, VPS26C, VPS33B, VPS53, VPS8, VXN, WASF3, WASHC2A, WBP11, WDFY1, WDR12, WDR43, WDR81, WDR91, WDSUB1, WIPF3, WIPI1, WNK2, WRNIP1, WWP1, XPNPEP1, XPO1, XPO4, XRCC6, XRRA1, XYLB, YOD1, YTHDF1, YTHDF2, YTHDF3, YWHAH, ZBED4, ZBTB24, ZBTB33, ZC3H13, ZCCHC14, ZCCHC9, ZFAND6, ZFP92, ZFYVE16, ZFYVE26, ZNF114, ZNF121, ZNF197, ZNF24, ZNF280A, ZNF280B, ZNF317, ZNF326, ZNF394, ZNF440, ZNF620, ZNF689, ZNF697, ZNF703, ZNF704, ZNF706, ZNF749, ZNF789
Column: PCMR-35-517-s007.xlsx-Up_Down_genes-Up_regulated_n_1244
Caption: (e.g., DCT, MLANA, PMEL, TYR, TYRP1, ABCB5) and cell proliferation (e.g., CDK2, PPARGC1A) (Table **S1**)  Table S1  Click here for additional data file

Paper: PMC9545041 (part 2 of 3)
